Paper: PMC10864968
Gene lists read by software from the paper's tables and supplementary files (Rummagene). Names were converted to human gene symbols, whatever the organism studied; row order is not kept.

Column: mmc1.docx-1-Gene
Genes (13): TWIST1 FSTL3 SNAI2 PROCR STC2 ADAMTS13 TAGLN VWF TGFBI TFPI PLAT SERPINE1 ZEB1

Column: mmc1.docx-2-Gene_Name
Genes (13): TGFB1 COL1A2 NOTCH3 STC2 HPRT1 COL1A1 SERPING1 COL3A1 THBS2 TAGLN TGFBI FSTL3 CD44
